Source: Rummagene, which extracts columns of genes from supplementary tables. Genes are given as human symbols even where the study used another organism, and not in the table's order.

Genes (2445): A1CF, A2M, AARS1, ABCC2, ABCD3, ABCF1, ABHD2, ABI1, ABLIM1, ABLIM3, ABRACL, ACAA1, ACAA2, ACADL, ACADM, ACADS, ACADVL, ACAP2, ACAT1, ACAT2, ACBD3, ACBD4, ACBD5, ACIN1, ACO2, ACOT13, ACOX1, ACP1, ACSL5, ACSS3, ACTB, ACTG1, ACTN1, ACTN4, ACTR1A, ACTR1B, ACTR2, ADAR, ADD1, ADH1A, ADH1B, ADH1C, ADI1, ADIPOR1, ADNP, ADSL, AFDN, AFF1, AFF4, AFG3L2, AFTPH, AGGF1, AGL, AGMAT, AGO2, AGPAT3, AGPS, AGT, AHCY, AHCYL1, AHNAK, AHSA1, AHSG, AIFM1, AIFM2, AIMP2, AJUBA, AK2, AK4, AK6, AKAP11, AKAP13, AKAP9, AKIRIN1, AKIRIN2, AKR1A1, AKR1B10, AKR1B15, AKR1C1, AKR1C2, AKR1C3, AKR1C4, AKT1, AKTIP, ALAS1, ALDH1A1, ALDH1B1, ALDH2, ALDH3A2, ALDH4A1, ALDH5A1, ALDH9A1, ALDOA, ALDOB, ALG2, ANAPC5, ANGPTL3, ANGPTL8, ANKIB1, ANKLE2, ANKRD1, ANKRD11, ANKRD12, ANKRD13A, ANKRD17, ANXA11, ANXA2, ANXA4, ANXA5, ANXA6, ANXA7, AOX1, AP1B1, AP1G1, AP1M1, AP2B1, AP2M1, AP2S1, AP3D1, AP3S1, AP5M1, APCS, APEH, APEX1, APMAP, APOA1, APOA2, APOC1, APOC3, APOE, APOL1, APOL2, APOL3, APOL6, APP, APPL1, APRT, APTX, AR, ARCN1, ARF1, ARF4, ARFGAP2, ARFGAP3, ARFGEF2, ARG1, ARHGAP12, ARHGAP21, ARHGAP35, ARHGAP5, ARHGDIA, ARHGEF12, ARID1A, ARID5B, ARIH2, ARL1, ARL6IP1, ARL6IP5, ARL8B, ARLN, ARMC8, ARNT, ARPC1B, ARPC2, ARPC3, ARPC5, ARPC5L, ARPP19, ARRDC4, ART4, ASB13, ASCC2, ASF1A, ASGR2, ASH1L, ASL, ASNSD1, ASPH, ASS1, ATF3, ATF4, ATF5, ATF6, ATG101, ATG12, ATG3, ATG4A, ATIC, ATL3, ATOSA, ATOX1, ATP11B, ATP13A3, ATP5F1A, ATP5F1B, ATP5F1C, ATP5F1D, ATP5F1E, ATP5IF1, ATP5MC1, ATP5MC3, ATP5ME, ATP5MF, ATP5MG, ATP5MK, ATP5PB, ATP5PD, ATP5PF, ATP6V0B, ATP6V0D1, ATP6V0E1, ATP6V0E2, ATP6V1A, ATP6V1B2, ATP6V1C1, ATP6V1D, ATP6V1E1, ATP6V1F, ATP6V1G1, ATP8B1, ATPAF1, ATXN10, ATXN2L, ATXN7L3B, AUP1, AZGP1, AZIN1, B2M, B4GALT1, BAAT, BACE1, BACH1, BAG1, BAG2, BAG5, BAG6, BAIAP2L1, BAP1, BAZ1B, BCAP29, BCAR1, BCCIP, BCL2L1, BCL2L13, BDP1, BECN1, BEST1, BEX3, BFAR, BHMT2, BIRC2, BIRC3, BIRC6, BKGD, BLOC1S6, BLTP1, BLTP2, BLTP3B, BLVRB, BMP2, BNIP3, BNIP3L, BOK, BORCS7, BPHL, BPNT2, BPTF, BRCC3, BRD2, BRD4, BRI3, BRK1, BROX, BSG, BTBD1, BTF3, BTG1, BUB3, BUD23, BUD31, C19orf12, C1QBP, C1S, C1orf115, C1orf122, C2orf72, C4BPB, C5, C5orf24, C6orf120, C8A, C8G, C8orf33, C9orf78, CA12, CAAP1, CAB39, CALCOCO2, CALD1, CALM1, CALM2, CALM3, CALR, CALU, CAMLG, CANX, CAP1, CAPN2, CAPNS1, CAPRIN1, CAPZA1, CAPZA2, CAPZB, CASC3, CASP4, CAST, CAT, CAV1, CAV2, CAVIN1, CBR1, CBR4, CBX3, CBX5, CCAR1, CCDC125, CCDC25, CCDC43, CCDC50, CCDC6, CCDC85C, CCDC88A, CCN1, CCNI, CCNK, CCNL2, CCNY, CCSER2, CCT2, CCT3, CCT4, CCT5, CCT6A, CCT7, CCT8, CD151, CD164, CD59, CD63, CD99, CDC123, CDC16, CDC27, CDC34, CDC37, CDC37L1, CDC42, CDC42BPA, CDC42BPB, CDC5L, CDC73, CDH2, CDIP1, CDIPT, CDK12, CDK5RAP2, CDK6, CDO1, CDR2, CDV3, CEACAM1, CEBPB, CEBPG, CERS2, CERS6, CERT1, CES1, CES2, CFAP68, CFAP97, CFL1, CFL2, CFLAR, CHCHD10, CHCHD2, CHD2, CHD4, CHD8, CHDH, CHMP2A, CHMP2B, CHMP4B, CHMP5, CHORDC1, CHST9, CHURC1, CIAO1, CIAO2A, CIAO2B, CIAPIN1, CIB1, CITED2, CITED4, CKAP4, CLCN3, CLIC4, CLIP1, CLK3, CLMN, CLOCK, CLPTM1, CLPX, CLTA, CLTB, CLTC, CLU, CLUH, CMAS, CMBL, CMPK1, CNBP, CNDP2, CNIH4, CNKSR3, CNN3, CNOT1, CNOT2, CNOT4, CNOT6L, CNOT7, CNPY2, COA4, COA7, COASY, COBL, COBLL1, COMTD1, COPA, COPB1, COPB2, COPG1, COPRS, COPS2, COPS6, COPS7A, COPZ1, COQ10B, COQ8A, COQ9, CORO1C, COX11, COX14, COX20, COX4I1, COX5A, COX5B, COX6A1, COX6B1, COX6C, COX7A2, COX7A2L, COX7B, COX7C, COX8A, CPEB4, CPM, CPN2, CPNE3, CPPED1, CPSF3, CPT1A, CRAT, CRCP, CREBBP, CRK, CRLS1, CRYBG1, CRYL1, CRYZ, CSDE1, CSNK1A1, CSNK1D, CSNK1G3, CSNK2A1, CSNK2B, CSRP1, CTCF, CTNNB1, CTNND1, CTSA, CTSB, CTSD, CTSZ, CTTN, CUL2, CUL3, CUL4B, CUL5, CWC15, CXADR, CXXC5, CYB5A, CYB5B, CYC1, CYCS, CYP2B6, CYP39A1, CYP3A5, CYSTM1, DAD1, DAP, DARS1, DAXX, DAZAP1, DAZAP2, DBI, DBNL, DCAF11, DCAF12, DCAF6, DCTD, DCTN2, DCTN4, DCTN5, DDA1, DDB1, DDHD2, DDX1, DDX17, DDX18, DDX19A, DDX21, DDX23, DDX24, DDX27, DDX41, DDX5, DDX56, DDX6, DECR1, DECR2, DEFB1, DEK, DENND5B, DERA, DESI1, DFFA, DGAT2, DHRS7, DHX30, DHX32, DHX36, DIAPH1, DICER1, DIS3, DIXDC1, DKC1, DLAT, DLD, DLG1, DLST, DMAC1, DNAAF2, DNAJA1, DNAJA2, DNAJB2, DNAJB4, DNAJB6, DNAJC11, DNAJC19, DNAJC3, DNAJC7, DNAJC8, DNPH1, DNTTIP2, DOK4, DPH3, DPP4, DPP9, DRAP1, DSG2, DSP, DST, DSTN, DTNA, DTX3L, DUS1L, DUSP1, DUSP10, DUSP3, DYNC1H1, DYNC1I2, DYNC1LI1, DYNC1LI2, DYNLL1, DYNLL2, DYNLRB1, DYNLT1, EAPP, EBNA1BP2, ECHDC1, ECHDC3, ECHS1, ECI1, ECPAS, EDF1, EEA1, EEF1A1, EEF1B2, EEF2, EFCAB14, EFR3A, EGLN1, EGR1, EHBP1, EHD1, EHD4, EHHADH, EI24, EIF1, EIF1AY, EIF2A, EIF2AK1, EIF2AK4, EIF2B4, EIF2S1, EIF2S2, EIF2S3, EIF3A, EIF3B, EIF3D, EIF3E, EIF3F, EIF3G, EIF3H, EIF3I, EIF3J, EIF3K, EIF4A2, EIF4A3, EIF4B, EIF4E2, EIF4EBP2, EIF4G1, EIF4G2, EIF4H, EIF5A, EIF5B, EIF6, ELAC2, ELF1, ELL2, ELOB, ELOC, ELOF1, ELOVL5, EMC10, EMC3, EMC6, EMC7, EMD, ENAH, ENO1, ENSA, ENTPD5, ENTR1, ENY2, EPB41, EPB41L4B, EPRS1, EPS8, EPS8L2, ERCC5, ERGIC1, ERGIC3, ERH, ERLEC1, ERO1A, ERP29, ERRFI1, ESD, ESPN, ESRRA, ETF1, ETFA, ETFB, ETFDH, ETFRF1, ETNK2, ETNPPL, EXOC5, EXOSC10, F13B, FABP1, FADS1, FAH, FAM107B, FAM114A1, FAM120A, FAM13A, FAM162A, FAM174C, FAM177A1, FAM204A, FAM32A, FAM3A, FAM50A, FARP1, FARSB, FASTKD4, FAU, FBP1, FBXO2, FBXO22, FBXO25, FBXO28, FBXO6, FBXW11, FBXW2, FDFT1, FDPS, FDX1, FECH, FEM1C, FERMT2, FEZ2, FGA, FGB, FGD4, FGG, FGL1, FH, FILIP1L, FIP1L1, FIS1, FKBP1A, FKBP3, FKBP4, FKBP5, FLII, FLNB, FLOT1, FLRT3, FMO3, FMO5, FMR1, FNBP1, FNBP1L, FNDC3B, FNIP1, FNIP2, FOS, FOSB, FOXN2, FRS2, FTH1, FTL, FUBP1, FUBP3, FUCA2, FUNDC2, FUOM, FUS, FXR1, FYCO1, FYTTD1, G0S2, G3BP2, GABARAPL1, GADD45B, GADD45GIP1, GALK1, GALM, GALNT1, GALT, GANAB, GAPDH, GAPVD1, GARS1, GART, GATD3, GATM, GBE1, GBF1, GCLC, GCLM, GCNT2, GDA, GDF15, GDI2, GFM1, GFPT1, GFUS, GGCT, GGCX, GGH, GHITM, GINM1, GIPC1, GJB1, GLO1, GLRX, GLRX3, GLRX5, GLS, GLUD1, GLUL, GMFB, GMPR2, GNA11, GNA12, GNA13, GNAI2, GNAS, GNB1, GNB2, GNG12, GNG5, GNL3, GNPDA1, GNPNAT1, GOLGA3, GOLGA4, GOLGA5, GOLGA7, GOLPH3, GOLT1A, GOPC, GORASP2, GOT1, GPAM, GPATCH4, GPBP1L1, GPD1, GPI, GPS1, GPX1, GPX3, GPX4, GRB2, GRHPR, GRINA, GRN, GRPEL1, GRSF1, GSE1, GSK3B, GSPT1, GSR, GSS, GSTA1, GSTA2, GSTK1, GSTO1, GTF3C6, GTPBP6, GUK1, H1-0, H1-2, H2AC6, H2AJ, H2BC12, H3-3B, H6PD, HABP2, HACD2, HACL1, HADHA, HADHB, HAGH, HARS1, HAX1, HBP1, HCFC1, HDGF, HDHD3, HDLBP, HECTD1, HELZ, HERPUD1, HERPUD2, HEXIM1, HIBADH, HIF1A, HIF1AN, HIGD1A, HIGD2A, HINT1, HINT2, HINT3, HIPK1, HIPK2, HIPK3, HJV, HKDC1, HLA-A, HLA-C, HLA-E, HLF, HM13, HMGCL, HMGCS1, HMGCS2, HMGN3, HMOX2, HNF4A, HNRNPA0, HNRNPA2B1, HNRNPC, HNRNPD, HNRNPF, HNRNPK, HNRNPL, HNRNPR, HNRNPU, HNRNPUL1, HNRNPUL2, HPD, HPS5, HPX, HRG, HSD11B1, HSD17B10, HSD17B4, HSD3B7, HSDL2, HSP90AA1, HSP90AB1, HSPA1A, HSPA4, HSPA4L, HSPA5, HSPA8, HSPA9, HSPB1, HSPB8, HSPD1, HSPE1, HSPH1, HTATIP2, HTATSF1, HTRA1, HYI, IARS1, ID2, IDH1, IDH2, IDH3B, IDI1, IER2, IER3, IER3IP1, IFI6, IFIT3, IFITM3, IFNAR1, IFNGR1, IGF1, IGF2R, IK, IL32, IL6R, ILF2, ILF3, ILK, ILRUN, IMMT, IMP3, IMP4, INF2, INPP1, INSR, INTS12, IPO9, IRAK1, IRF2BP2, ISCU, ISG15, ISG20, IST1, ITGB1BP1, ITGB5, ITIH3, ITM2B, ITPA, ITPK1, ITPRID2, ITPRIPL2, ITSN1, ITSN2, IWS1, JADE1, JAK1, JMJD1C, JMJD8, JOSD1, JPT1, JPT2, JUN, JUNB, JUND, KANK1, KANSL3, KARS1, KAT2B, KAT6A, KCTD20, KDELR1, KDM1A, KDM5A, KIAA0232, KIAA1217, KIAA1671, KIF13A, KIF13B, KIF1B, KIF1C, KIF21A, KIF3B, KIF5B, KIFBP, KLF6, KLF9, KLHDC10, KLHDC2, KLHL24, KLHL42, KLHL9, KMT2C, KMT5B, KPNA1, KPNA3, KPNA4, KPNA6, KRAS, KRT10, KRT18, KRT8, KTN1, KXD1, LACTB, LACTB2, LAD1, LAMC1, LAMTOR1, LAMTOR4, LAMTOR5, LAP3, LAPTM4A, LARP1, LARP1B, LARP4, LARP4B, LARP7, LARS1, LASP1, LBHD1, LBP, LDHA, LEO1, LEPROT, LGALS1, LGALS4, LGALS8, LMAN2, LMNA, LNX2, LONP2, LPGAT1, LPIN2, LRG1, LRPAP1, LRPPRC, LRRC47, LRRC59, LRRFIP1, LSM1, LSM10, LSM14A, LSM3, LSM4, LSR, LTAP1, LTV1, LUC7L3, LURAP1L, LYPLA1, LYPLA2, LYRM1, LYRM2, MACROH2A1, MAD2L2, MAEA, MAGT1, MAIP1, MAN1A1, MAN1A2, MAN2A1, MAOA, MAOB, MAP1LC3B, MAP2K4, MAP3K2, MAP3K20, MAP4K4, MAP7D1, MAPK1, MAPK14, MAPK1IP1L, MAPK6, MAPKAP1, MAPKAPK2, MAPRE2, MARCHF5, MARCHF8, MAT1A, MATR3, MBD2, MBNL1, MBNL3, MBP, MCFD2, MCL1, MCRIP2, MCUR1, MDH2, ME1, MEA1, MEAF6, MED1, MED13L, MED29, MED4, MED8, MEGF9, MESD, MET, METAP2, MFN2, MFSD1, MGAT2, MGAT4B, MGLL, MGST1, MGST3, MICOS10, MICOS13, MID1IP1, MIDN, MIER1, MIMS2, MIOS, MKKS, MKLN1, MKNK2, MKRN1, MLF2, MLX, MLXIPL, MMADHC, MOAP1, MOCS2, MORC4, MORF4L1, MORF4L2, MPC1, MPC2, MPDU1, MPHOSPH10, MPLKIP, MPST, MPV17L, MPZL1, MRFAP1, MRFAP1L1, MRNIP, MRPL12, MRPL13, MRPL15, MRPL16, MRPL18, MRPL19, MRPL20, MRPL21, MRPL24, MRPL27, MRPL28, MRPL3, MRPL33, MRPL34, MRPL35, MRPL37, MRPL39, MRPL40, MRPL47, MRPL49, MRPL51, MRPL52, MRPL54, MRPL57, MRPL58, MRPL9, MRPS10, MRPS11, MRPS12, MRPS15, MRPS16, MRPS18A, MRPS18C, MRPS22, MRPS23, MRPS25, MRPS26, MRPS30, MRPS33, MRPS34, MRPS35, MRPS5, MRPS9, MSMO1, MSN, MSRB1, MSRB2, MT1E, MT1X, MT2A, MTCH1, MTCH2, MTDH, MTFR1L, MTHFS, MTIF2, MTMR6, MTPN, MTREX, MTSS1, MTUS1, MVD, MVP, MX1, MXD4, MYC, MYDGF, MYH9, MYL12A, MYL12B, MYL6, MYO1B, MYO1C, MYO1E, MYO6, MYORG, MYRIP, MZT2B, N4BP2L2, NAA10, NAA15, NAA20, NAA38, NAA50, NACA, NACC2, NADK2, NAE1, NAMPT, NANS, NAP1L4, NAPA, NAPG, NARS1, NAT8, NBEAL1, NBN, NBR1, NCKAP1, NCOA2, NCOA7, NCOR1, NDFIP1, NDRG1, NDUFA1, NDUFA11, NDUFA13, NDUFA3, NDUFA5, NDUFA6, NDUFA8, NDUFAB1, NDUFB1, NDUFB10, NDUFB11, NDUFB3, NDUFB4, NDUFB5, NDUFB8, NDUFB9, NDUFC2, NDUFS1, NDUFS2, NDUFS3, NDUFS4, NDUFS5, NDUFS6, NDUFS8, NDUFV1, NEDD4L, NEDD8, NF1, NFE2L1, NFIA, NFIB, NFIC, NFIL3, NFKBIA, NFU1, NFX1, NHERF1, NHERF2, NHLRC2, NHP2, NINJ1, NIPA2, NIPBL, NIPSNAP1, NKIRAS1, NLN, NME1, NMT1, NMT2, NNMT, NOAZFP, NOB1, NOL7, NOLC1, NONO, NOP10, NOP56, NOP58, NOP9, NPEPPS, NPLOC4, NPM1, NR1H4, NR2F6, NR3C1, NRAS, NRBP1, NRDC, NRIP1, NSA2, NSD1, NSDHL, NSMCE2, NSUN2, NT5C3B, NTAN1, NTMT1, NUB1, NUCKS1, NUCLEOLIN, NUDC, NUDT16, NUDT3, NUDT5, NUFIP2, NUMB, NUP153, NUP50, NUP58, NUP62, NUP98, NUPR1, OAZ1, OAZ2, OCIAD1, OCIAD2, OCRL, ODC1, OGA, OGFOD1, OLA1, ONECUT2, OPTN, ORMDL3, OSBP, OSBPL8, OSBPL9, OSGIN1, OST4, OSTC, OTC, OTUD5, OTULIN, OXA1L, OXSR1, P4HB, PA2G4, PABPC1, PABPC4, PACSIN2, PAF1, PAFAH1B1, PAFAH1B2, PAH, PAICS, PAK1, PALLD, PALS1, PANK3, PAPOLA, PAPSS2, PARD3, PARK7, PARP1, PARP14, PARP4, PARP9, PAWR, PBDC1, PCBD1, PCBP1, PCBP2, PCGF5, PCM1, PCMT1, PCMTD2, PCNP, PCYOX1, PCYT1A, PCYT2, PDAP1, PDCD2, PDCD4, PDCD5, PDE4DIP, PDHX, PDIA3, PDIA6, PDLIM1, PDS5A, PDXK, PDZD8, PEA15, PEBP1, PECR, PEF1, PEPD, PERP, PES1, PEX19, PEX26, PFDN5, PFDN6, PFN1, PGAM1, PGK1, PGM1, PGM2, PGRMC2, PHACTR4, PHAF1, PHAX, PHB1, PHB2, PHC2, PHF11, PHF20L1, PHF3, PHLDA1, PHLDB2, PHPT1, PHRF1, PI4K2B, PICALM, PID1, PIK3C2A, PIPOX, PIR, PITHD1, PITRM1, PJA2, PKP2, PKP4, PLAAT3, PLEKHA1, PLEKHB2, PLEKHJ1, PLG, PLIN2, PLK2, PLOD2, PLPBP, PLS1, PLS3, PLXNB2, PMVK, PNPLA8, PNPO, PNRC1, POLD2, POLDIP2, POLR2B, POLR2C, POLR2E, POLR2F, POLR2H, POLR2J, POLR2K, POLR2L, POMP, PON1, POP4, POP5, POR, PPA1, PPARA, PPDPF, PPHLN1, PPIA, PPIB, PPID, PPIF, PPIG, PPM1B, PPM1G, PPM1L, PPP1CB, PPP1CC, PPP1R12A, PPP1R15A, PPP1R15B, PPP1R16A, PPP1R3B, PPP2CA, PPP2CB, PPP2R2A, PPP3CA, PPP4R1, PPP6R2, PQBP1, PRCC, PRDX1, PRDX3, PRDX4, PRDX5, PRDX6, PREB, PRELID1, PRELID3B, PRKAB2, PRKAG1, PRKAR1A, PRKAR2A, PROSER2, PROX1, PRPF19, PRPF4, PRPF40A, PRPF6, PRR13, PRRC1, PRRC2C, PRSS23, PRXL2A, PSAP, PSAT1, PSMA1, PSMA3, PSMA4, PSMA5, PSMA7, PSMB1, PSMB2, PSMB4, PSMB5, PSMB6, PSMB7, PSMC2, PSMC4, PSMC5, PSMD1, PSMD11, PSMD12, PSMD13, PSMD14, PSMD2, PSMD3, PSMD4, PSMD5, PSMD7, PSMD8, PSME1, PSME2, PSME3, PSME3IP1, PSMF1, PSMG1, PTBP1, PTBP3, PTEN, PTER, PTGES3, PTGR1, PTGR3, PTOV1, PTP4A1, PTP4A2, PTPN1, PTPN11, PTPN12, PTPRF, PTRH2, PTS, PTTG1IP, PUF60, PUM3, PURB, PVR, PWWP3A, PXDC1, PYURF, QARS1, QDPR, QPRT, QRICH1, RAB10, RAB11A, RAB12, RAB14, RAB18, RAB1A, RAB21, RAB22A, RAB29, RAB2A, RAB4A, RAB5A, RAB5IF, RAB6A, RAB7A, RAB8A, RABAC1, RABL3, RAC1, RACK1, RAD21, RAD23A, RAD23B, RAD50, RAF1, RALA, RALBP1, RALGPS2, RALY, RAN, RANBP10, RANBP2, RANGAP1, RAP1B, RAP1GDS1, RAP2A, RASD1, RASSF4, RB1, RB1CC1, RBBP8, RBCK1, RBKS, RBM17, RBM27, RBM3, RBM42, RBM47, RBP4, RBP5, RC3H1, RCAN1, RCL1, RDX, REEP5, REPIN1, RER1, RETREG1, RETREG3, RETSAT, REX1BD, REXO2, RFC1, RFFL, RHEB, RHOA, RHOB, RHOC, RHOD, RHOQ, RHOU, RIC8A, RIOK3, RITA1, RLIM, RMDN1, RMND5A, RNF103, RNF11, RNF141, RNF144B, RNF152, RNF181, RNF187, RNF19A, RNF40, RNF5, RNF7, RNH1, ROCK1, ROCK2, ROMO1, RORA, RPF1, RPF2, RPL10A, RPL11, RPL12, RPL13, RPL13A, RPL14, RPL15, RPL18, RPL19, RPL23, RPL23A, RPL24, RPL26, RPL27, RPL27A, RPL28, RPL29, RPL3, RPL30, RPL31, RPL32, RPL34, RPL35, RPL35A, RPL36, RPL36AL, RPL37, RPL37A, RPL38, RPL4, RPL41, RPL5, RPL6, RPL7A, RPL7L1, RPL8, RPLP0, RPLP1, RPLP2, RPP25L, RPS11, RPS12, RPS13, RPS14, RPS15, RPS15A, RPS16, RPS18, RPS19, RPS19BP1, RPS2, RPS20, RPS21, RPS23, RPS24, RPS25, RPS27A, RPS27L, RPS28, RPS29, RPS3, RPS4X, RPS4Y1, RPS5, RPS6, RPS6KA1, RPS6KA3, RPS6KB2, RPS7, RPS8, RPS9, RPSA, RRAGA, RRAGC, RRAGD, RRAS2, RRM2B, RRP15, RSL1D1, RSPRY1, RSRC2, RSU1, RTCA, RTCB, RTF2, RTN3, RTN4, RTRAF, RUVBL2, RWDD1, RWDD2B, RXRA, RYBP, S100A10, S100A16, SAA1, SAA2, SAA4, SAE1, SAFB, SAMM50, SAP18, SAP30BP, SAR1A, SAR1B, SARAF, SARS1, SAT1, SAT2, SBDS, SBNO1, SCAF11, SCAMP2, SCARB2, SCCPDH, SCD, SCFD1, SCGN, SCO1, SCOC, SCP2, SCRIB, SCYL2, SDC4, SDCBP, SDCBP2, SDF4, SDHA, SDHB, SDHC, SDHD, SEC13, SEC23A, SEC23IP, SEC24A, SEC24B, SEC24C, SEC24D, SEC31A, SEC61A1, SEC61B, SEC61G, SEC63, SECISBP2L, SELENOO, SELENOS, SEM1, SENP5, SENP6, SEPHS1, SEPHS2, SEPTIN10, SEPTIN11, SEPTIN2, SEPTIN7, SEPTIN9, SERBP1, SERF2, SERINC1, SERINC2, SERINC3, SERP1, SERPINA1, SERPINA10, SERPINA5, SERPINB1, SERPINB8, SERPINB9, SERPINE1, SERPINF2, SERPING1, SERTAD2, SET, SETD2, SETD3, SETD5, SETD7, SETX, SF1, SF3B1, SF3B2, SF3B5, SF3B6, SFPQ, SFT2D2, SFXN1, SGK2, SGTA, SH3BGRL2, SH3BGRL3, SH3BP4, SH3D19, SH3GLB1, SHC1, SHISA5, SHLD2, SHOC2, SHROOM1, SHROOM3, SHTN1, SIGIRR, SIGMAR1, SIK1, SIKE1, SIL1, SKIC3, SKP1, SLAIN2, SLC20A1, SLC25A10, SLC25A11, SLC25A13, SLC25A20, SLC25A3, SLC25A33, SLC25A39, SLC25A4, SLC25A42, SLC25A46, SLC25A5, SLC25A6, SLC30A9, SLC31A1, SLC31A2, SLC35A4, SLC35C1, SLC35F5, SLC38A1, SLC38A2, SLC39A1, SLC39A14, SLC39A7, SLC39A9, SLC3A2, SLC40A1, SLC4A2, SLC9D1, SLIRP, SLK, SLPI, SLTM, SLU7, SMAD5, SMARCA2, SMARCA4, SMC3, SMC4, SMCHD1, SMG1, SMG5, SMIM12, SMIM14, SMIM15, SMIM20, SMLR1, SMU1, SNAP23, SNAP29, SND1, SNRNP200, SNRPB, SNRPC, SNRPD2, SNRPD3, SNU13, SNX12, SNX18, SNX2, SNX27, SNX3, SNX4, SNX5, SNX6, SNX9, SOD1, SON, SORBS1, SOX4, SOX6, SPAG9, SPATS2L, SPCS1, SPECC1L, SPON2, SPPL2A, SPR, SPRYD4, SPTAN1, SPTBN1, SPTSSA, SQLE, SQSTM1, SRA1, SREK1IP1, SRF, SRM, SRP14, SRP54, SRP72, SRP9, SRPRA, SRRM1, SRRM2, SRSF11, SRSF3, SSB, SSBP1, SSNA1, SSR1, SSR3, SSR4, SSRP1, SSU72, ST13, ST3GAL1, ST6GAL1, STAM2, STAMBP, STARD10, STARD7, STAT1, STAT3, STAT6, STAU1, STIP1, STK24, STK40, STMP1, STOM, STOML2, STRAP, STT3B, STUB1, STX12, STX18, STX3, STX7, STXBP3, STYX, SUCLG1, SUCLG2, SUGT1, SULF2, SULT1A1, SULT2A1, SUMO3, SUPT4H1, SUPT5H, SURF4, SURF6, SWAP70, SYAP1, SYNCRIP, SYNGR2, SYNPO, SYPL1, SZRD1, TAB2, TAB3, TACC1, TACO1, TAF10, TAF12, TAF13, TAF7, TAGLN2, TALDO1, TAOK1, TAPBP, TARDBP, TARS1, TASOR2, TAT, TAX1BP1, TBC1D15, TBC1D23, TBC1D9B, TBCA, TBL1X, TCAIM, TCEAL4, TCEAL9, TCF20, TCF25, TCIM, TCP1, TCTA, TDO2, TDP2, TEAD1, TENT5A, TEX261, TFAM, TFE3, TFG, TFIP11, TFRC, TGFBR2, TGM2, THBS1, THNSL2, THOC7, THUMPD3, TIAL1, TIGD2, TIMCC, TIMM10B, TIMM13, TIMM17A, TIMM21, TIMM44, TIMM8B, TIMMDC1, TJP1, TJP2, TK2, TKT, TLCD4, TLE1, TLE5, TLN1, TM4SF1, TM4SF4, TM4SF5, TM9SF2, TM9SF3, TMA7, TMBIM1, TMCO1, TMED10, TMED2, TMED4, TMED5, TMEM106B, TMEM106C, TMEM120A, TMEM123, TMEM139, TMEM140, TMEM141, TMEM14A, TMEM14C, TMEM167A, TMEM176A, TMEM176B, TMEM184C, TMEM192, TMEM205, TMEM219, TMEM230, TMEM263, TMEM33, TMF1, TMOD3, TMSB10, TMSB4X, TMX2, TNFAIP1, TNFRSF1A, TNIP1, TNKS2, TNPO1, TNRC6B, TNS3, TOB1, TOLLIP, TOM1L1, TOMM20, TOMM40L, TOMM7, TOMM70, TOP2B, TOPORS, TOR1AIP1, TOR1AIP2, TOX4, TP53I3, TP53INP1, TPD52, TPD52L2, TPI1, TPM1, TPM3, TPP1, TPRG1L, TPT1, TRAF4, TRAF7, TRAK2, TRAM1, TRAPPC1, TRAPPC3, TRAPPC6B, TRAPPC8, TRIB1, TRIM14, TRIM25, TRIM27, TRIM37, TRIM44, TRIM55, TRIP12, TRMT112, TRUB2, TSC22D1, TSHZ2, TSLIG3A, TSN, TSPAN3, TSPAN4, TSPAN6, TSPO, TSPYL1, TSR3, TSTD1, TTC1, TTC19, TTC3, TTC38, TTC39C, TTL, TTPA, TTPAL, TTR, TUBA1B, TUBA1C, TUBB, TUBB2A, TUBB4B, TUBG1, TUBGCP2, TUG1, TUSC2, TUT7, TWF1, TXLNA, TXN, TXN2, TXNDC17, TXNDC9, TXNL1, TXNL4A, TXNRD1, TYMP, TYW3, UBA2, UBA52, UBAP1, UBAP2L, UBB, UBC, UBE2B, UBE2D2, UBE2D3, UBE2G2, UBE2H, UBE2I, UBE2J1, UBE2J2, UBE2K, UBE2N, UBE2Q1, UBE2R2, UBE2Z, UBE3A, UBE3C, UBFD1, UBL3, UBL5, UBN1, UBP1, UBQLN1, UBR4, UBTF, UBXN1, UBXN4, UBXN6, UFL1, UFM1, UGDH, UGP2, UGT2B4, UGT2B7, UHMK1, UMPS, UQCC1, UQCC2, UQCR10, UQCR11, UQCRB, UQCRC1, UQCRFS1, UQCRH, UQCRQ, URGCP, URI1, URM1, UROD, UROS, USF2, USF3, USO1, USP14, USP15, USP22, USP32, USP34, USP38, USP4, USP47, USP8, USP9X, UTP11, UTP3, UXT, VAMP7, VAMP8, VAPA, VAPB, VAT1, VCP, VDAC1, VDAC2, VEGFA, VGLL4, VHL, VIRMA, VKORC1, VMP1, VNN1, VPS25, VPS26A, VPS26C, VPS29, VPS35, VPS37A, VPS4B, VPS53, VRK3, VSIG10, VTI1B, VTN, WAC, WARS1, WBP1L, WBP2, WBP4, WDR1, WDR13, WDR26, WDR43, WDR55, WDR82, WDR83OS, WEE1, WNK1, WRNIP1, WSB1, WTAP, WWC1, WWC2, WWP1, XBP1, XIAP, XPC, XRCC6, XRN2, YAP1, YARS1, YBX1, YBX3, YES1, YIF1A, YIPF3, YIPF6, YME1L1, YWHAB, YWHAE, YWHAG, YWHAH, YWHAQ, YWHAZ, YY1, ZBED1, ZBTB38, ZBTB43, ZBTB7A, ZC3H11A, ZC3H13, ZC3H15, ZC3H18, ZC3H7A, ZC3HAV1, ZCCHC2, ZCRB1, ZDHHC3, ZFAND2A, ZFAND3, ZFAND5, ZFAND6, ZFP36, ZFP36L1, ZFP91, ZFR, ZHX1, ZKSCAN1, ZMAT2, ZMAT3, ZMYND11, ZNF106, ZNF121, ZNF146, ZNF217, ZNF281, ZNF622, ZNF644, ZNF706, ZNF770, ZNFX1, ZNHIT1, ZPR1, ZRANB1, ZYG11B, ZYX, ZZZ3
Column: NIHMS2083125-supplement-Table_S5.xls-Infected_vs_NonInfected_d5-GeneID

Paper: PMC12285726 (part 4 of 6)
